Source: Rummagene, which extracts columns of genes from supplementary tables. Genes are given as human symbols even where the study used another organism, and not in the table's order.

Genes (6): C2 C3 C4A C5 C6 OCA2
Column: ijms-24-15749.nxml--Content

Paper: PMC10650539
